Gene lists read by software from the paper's tables and supplementary files (Rummagene). Names were converted to human gene symbols, whatever the organism studied; row order is not kept.

Genes (130): SURF1, MTG2, EXD2, PFDN5, UNK, MTRFR, TRIM28, MGST3, MTG1, YBEY, RBM47, GSK3B, LRRK2, HLA-B, GBF1, OTC, HSPB1, INS, DERL1, ERCC6, NTRK1, DDX11, DNA2, ARL10, PEX3, IRF2, UFL1, NAA40, FANCA, RMND1, C1QBP, ASB8, KIF14, PDK1, TP53, NAA38, MTO1, DCTN2, EPHA4, PRKN, BBS1, MRPL58, SNRPA, HSFX1, EPHA7, AIFM1, ATG12, RAF1, PMPCB, FOXS1, PHB2, DNAJC19, CLPP, ESPL1, DHX30, GFM1, PARL, EGFR, OMA1, AKAP1, LZTS2, TRUB2, PLIN1, TEFM, MRM1, LACTB, FKBP5, COX15, TSFM, STAT2, WDR62, HINT2, HOOK3, CLPB, MCUB, MCUR1, TFAM, TUFM, PINK1, ARF6, HSCB, DHX40, MBNL1, CUL3, GAK, CCNF, AURKAIP1, KLC4, HTRA2, RHOG, MCU, PANX1, ASPM, FGFR3, SPRTN, ARMC5, COX14, PARD6B, SOCS6, TOMM20, STK11, CLIP1, RER1, SLIRP, FLOT1, SSBP1, GRSF1, VWA8, DRG2, COX8A, POC5, CALD1, GFAP, AGR2, HSPA9, NGRN, SFXN1, BIRC3, SMG8, PTH2, CELF5, ACSM5, ACAD9, TRAP1, FOXM1, ARL14, MYH9, SCO1, ECSIT, TACO1
Column: mmc4.xlsx-htp_prot18215_1-Unnamed_2

Paper: PMC11907448
